Paper: PMC7868143
Gene lists read by software from the paper's tables and supplementary files (Rummagene). Names were converted to human gene symbols, whatever the organism studied; row order is not kept.

Column: AURT2021-8870461.nxml--Unnamed_0
Caption: than 0.90, multicollinearity is less likely to have occurred. The results are presented in **Table 2**  Pearson product-moment correlation matrix (N = 273)ADPCOCUFAHLHSLSSCSDSOCMO
Genes (6): ERMAP, MAP3K14, WDTC1, AQP1, LIAS, UBXN11
